Paper: PMC6966953
Gene lists read by software from the paper's tables and supplementary files (Rummagene). Names were converted to human gene symbols, whatever the organism studied; row order is not kept.

Column: pgpm-13-1.nxml--Genes
Caption: genotype frequencies in the relapsing and non-relapsing patients are provided in Tables 2 and **3**  Genotype Frequencies of Drug Metabolizing Genes Between Relapse and Non-Relapse GroupsCYP1A2CYP2B6CYP2C9CYP2C19CYP2D6CYP3A4CYP3A5SLCO1B1
Genes (18): ABCA1 ABCB1 ABCC2 ABCC4 ABCG2 COMT CYP1A2 CYP2B6 CYP2C19 CYP2C9 CYP2D6 CYP3A4 CYP3A5 SLC25A40 SLCO1B1 SULT1A1 SULT4A1 UGT2B7

Column: pgpm-13-1.nxml--Gene
Genes (8): CYP1A2 CYP2B6 CYP2C19 CYP2C9 CYP2D6 CYP3A4 CYP3A5 SLCO1B1
